Paper: PMC12402333
Source: Rummagene, which extracts columns of genes from supplementary tables. Genes are given as human symbols even where the study used another organism, and not in the table's order.

Column: 41467_2025_63538_MOESM5_ESM.xlsx-Sheet1-Supplementary_File_1_Effector_memory_CD8_T_cell_Tem_and_B_cell_signatures_identified_using_timepoint_2_single-cell_data
Genes (162): CD8B, KRTCAP2, AHNAK, PFN1, GZMB, MS4A6A, RAP1GAP2, GIMAP5, ATXN1, GRAMD2B, DNAJC1, ARL6IP5, CFL1, NFATC3, DNAJC15, DOCK2, CD226, VIM, COX5B, PSMB8, HCST, STAT4, CXCR3, DOCK10, S100A4, MAML2, PTPRCAP, CTSW, PSME1, PITPNC1, TMSB4Y, SPN, BIN2, S100A10, ACTB, CD52, ARHGDIB, S100A13, IL2RB, TBC1D10C, CD8A, NLRC5, HSPA8, KLRK1, SLAMF7, SMAP1, REEP5, KLK8, ITGB1, MS4A6E, PPP1R12A, SARAF, S100A6, EIF3H, IQGAP2, TPST2, EPSTI1, PSMB3, KLRD1, GIMAP4, GRAP2, GZMA, PLEC, IL2RG, IL18R1, NDFIP1, NKG7, TNIK, ETS1, FRYL, CCND2, TLE5, PSME2, CD2, RACK1, CD3E, MBNL1, PDE7A, CTSD, SLCO3A1, RORA, PTPN18, THEMIS, LGALS1, ATP1B3, SP140, THY1, SKAP1, EEF1A1, PRKCQ, ANXA6, ITGB2, FYN, RAC2, ITGA4, ABRACL, ATP5MF, HOPX, ARL4C, PYCARD, PRKCH, CRIP1, ITK, SELPLG, ESYT1, IL18RAP, RUNX2, PREX1, LFNG, PTPN22, CD8B2, CD247, EEF2, UTRN, TBX21, LAPTM5, MYO1F, LCK, BCL11B, LEPROTL1, MYL6, HLA-E, CD7, ABLIM1, ZYX, CALM1, EMP3, SUB1, CD48, CXCR6, ATP5PD, LAT, MS4A4A, HSD11B1, ITGAL, CNN2, ZNRF2, NME2, ID2, B4GALNT1, GABARAPL2, MS4A4E, TPT1, CD3D, RINL, GIMAP1-GIMAP5, ITGB7, TAGLN2, CD3G, LGALS3, B2M, SLC9A9, BTF3, SIDT1, CX3CR1, ACTG1, PRKCA, RUNX3, KLRC1, NDUFA13, NACA, RPS13

Column: 41467_2025_63538_MOESM5_ESM.xlsx-Sheet1-Unnamed_1
Genes (131): GIMAP6, PAX5, FOXN3, LRRK2, BIRC3, MAN1A1, SERINC3, MACF1, HLA-DOB, SERP1, CD37, CHST3, MYO1E, WDFY4, PTPRCAP, SYK, CD55, CD79B, SNX29, CIITA, TMEM243, PML, POU2F2, KCNQ5, ST6GAL1, BTLA, HLA-DQB2, TNFRSF13C, IKZF3, B3GNT5, CD72, SNX2, CD79A, SERPINB1, SHISA5, CTSS, STRBP, ZFP36L1, PGAP1, EEF2, SIGLEC11, BACH2, POU2AF1, EIF3F, HVCN1, SMIM14, SIGLEC10, FOXP1, MEF2C, TMEM163, FAU, FLI1, HLA-DMA, FCHSD2, PXK, NACA, SLC9A7, ADD3, EBF1, IGLL1, EEF1A1, BLNK, FCRL1, BANK1, GGA2, HSP90AB1, VPREB3, SPIB, MT-ATP8, PKIG, CD74, LTB, EML4, H3-3A, SESN1, UNC93B1, FCRLA, ARPC5L, CD22, SNX5, PRKCE, CERK, LY86, PRKCB, HLA-DMB, IMMP2L, RACK1, DMXL1, APOBEC3H, POLD4, MTSS1, IFI30, ABHD17B, AFF3, ZNF318, FCMR, CD19, GIMAP1, BLK, BCAR3, HLA-DOA, PPDPF, RABGAP1L, BCL11A, RPS13, SWAP70, DENND5B, SNN, NAPSA, PLEKHA2, ARHGAP17, MS4A1, FCER2, CD38, RALGPS2, LY6E, CEP85, PPP3CA, CAMK2B, SNX9, HLA-DQB1, SNX30, TUT4, LY6D, IRF8, MZB1, PTP4A3, LMBRD1, ETS1, CTSH, IGLL5
